Source: Rummagene, which extracts columns of genes from supplementary tables. Genes are given as human symbols even where the study used another organism, and not in the table's order.

Genes (10): CBLC, CBL, CALR, ASXL1, CDKN2A, CBLB, BCORL1, ATRX, BCOR, BRAF
Column: AJH-93-1199-s001.docx-0-ABL1
Caption: Supplementary Table S1. Genes included in the myeloid panel (Illumina, San Diego, CA) for molecular analyses Supplementary Table S2. Most common (≥20% of all patients) treatment‐emergent adverse events (any grade) Supplementary Table S3. Results of mutational analyses: response and longitudinal assessment of gene mutations on‐study Supplementary Figure S1. Patient disposition  Click here for additional data file

Genes (9): DNMT3A, CUX1, GATA2, FBXW7, CSF3R, FLT3, GNAS, EZH2, GATA1
Column: AJH-93-1199-s001.docx-0-CEBPA

Genes (10): JAK3, KMT2A, IDH1, KIT, KRAS, IDH2, IKZF1, MPL, KDM6A, JAK2
Column: AJH-93-1199-s001.docx-0-HRAS

Genes (10): PDGFRA, PTPN11, PHF6, PTEN, SETBP1, RUNX1, NOTCH1, NRAS, RAD21, NPM1
Column: AJH-93-1199-s001.docx-0-MYD88

Genes (8): TET2, SRSF2, U2AF1, STAG2, WT1, SMC3, ZRSR2, SMC1A
Column: AJH-93-1199-s001.docx-0-SF3B1

Paper: PMC6221082
